Source: Rummagene, which extracts columns of genes from supplementary tables. Genes are given as human symbols even where the study used another organism, and not in the table's order.

Genes (186): FETUB, GRN, MASP1, BTD, CFP, PCYOX1, L1CAM, GPLD1, MGAM, AMBP, SELENOP, LRP1, AFM, PROC, ITGAM, SEMA4B, IGFALS, CEP43, CPB2, ICOSLG, LRIG1, PON1, GMPS, VCAM1, PZP, IFNAR2, JADE1, SERPINF2, GP5, FAP, SELL, NLRP2, MFAP4, USF3, ANTXR1, TFRC, AVP, SERPINC1, A1BG, SOD3, NPRL3, IPO8, QSOX1, NAGA, FGL1, CFH, C8B, APOB, GRM7, ADGRF5, LIFR, ICAM2, CTSD, USP35, ZNRF3, DKK3, HYAL1, DPP4, THBS1, MASP2, AXL, HGFAC, F11, ANGPTL3, SLTM, F5, A2M, CFD, NPTN, PROZ, LAMP2, SIRPA, DPEP2, SERPINA10, ITIH4, B3GNT2, GC, ICAM1, KLKB1, CPN2, PANX2, C2, CPN1, IL1R2, LAMP1, CST6, AZGP1, KNG1, ACE, TF, CLU, HPX, CFI, ORM1, NYNRIN, C5, CFB, C1QA, LIPC, FGA, MST1, LRG1, TEPSIN, APOH, CNOT4, TNC, FGB, PECAM1, ORM2, SERPING1, SCYL2, HHLA1, C8G, HRG, GGH, AHSG, PRG4, OSMR, LRP2, CPQ, VTN, LST1, LGALS3BP, PTPRK, BOC, EGFR, C9, FN1, SERPIND1, LUM, BCHE, NAPSA, C7, POSTN, AGT, MMRN1, PGLYRP2, MBD5, NECTIN1, ANPEP, CTSL, NIPBL, HYOU1, LCAT, PLEKHA6, CADM1, HP, ITIH1, ITIH2, ARMCX4, ENPEP, APOD, JCHAIN, PLTP, CNTLN, NAGLU, SLC7A4, TNN, FBXO30, PLOD1, OLFM1, FLT4, LRRC32, F12, C6, F2, F10, CRTAM, SERPINA1, ANGPT1, LTF, ENTPD5, SERPINA6, C1S, PSAP, CEACAM1, TGFB1, VASN, ITIH3, ADAMTS4, THBS2, CP, HLA-A, CDH5, APCS, SERPINA7
Column: thnov06p0773s4.xlsx-Combination-Unnamed_2
Caption: N-glycoproteins, 231 of which were quantified (Figure 3A right panel, Figure S2D right panel, **Additional File 4**)  Supplementary Table 4  Click here for additional data file

Genes (21): MGAM, ORM2, PRG4, CTSL, LIFR, A1BG, ORM1, C2, ICOSLG, NAPSA, HP, ITIH3, CFP, APCS, C8B, DPP4, SELL, PON1, MFAP4, DKK3, CST6
Column: thnov06p0773s1.xlsx-Transitions_for_quantification-Unnamed_3; thnov06p0773s6.xlsx-Peptide_list_for_PRM-Unnamed_3
Caption: points. 23 proteins were selected with 1~4 peptides, resulting in 33 precursors in total (**Additional File 1**)  Supplementary Table 1  Click here for additional data file

Genes (47): PECAM1, GRM7, MFAP4, SELL, DPP4, PON1, APOD, GC, ORM2, NLRP2, HP, C1S, VASN, CPB2, FGB, F12, NAPSA, HGFAC, HLA-A, TGFB1, PRG4, CTSL, NAGA, ORM1, ITIH3, BCHE, C2, ENTPD5, C8B, APCS, NAGLU, CST6, CFP, MGAM, CPN1, SELENOP, A1BG, LRIG1, ITGAM, DKK3, ICOSLG, ANGPTL3, IPO8, LTF, SERPINA7, CNTLN, ICAM2
Column: thnov06p0773s5.xlsx-Significant_protiens-Unnamed_1
Caption: the entire time course, and 11 on average were obtained for each time point (**Additional File 5**)  Supplementary Table 5  Click here for additional data file

Paper: PMC4860887
